Paper: PMC2911512
Gene lists read by software from the paper's tables and supplementary files (Rummagene). Names were converted to human gene symbols, whatever the organism studied; row order is not kept.

Column: v1.xml-Table_4-Unnamed_0
Genes (42): APC, CTNNB1, CTNNBIP1, DIXDC1, DKK1, DKK2, DKK3, DKK4, DVL3, EGR1, EP300, FBXW11, FBXW2, FGF4, FSHB, FZD1, FZD2, FZD4, FZD5, FZD6, FZD8, JUN, LRP6, MYC, NKD1, NLK, PLCB1, PPP2CA, PPP2R5C, PPP2R5E, RHOA, ROCK2, SOX17, TCF4, VANGL1, WIF1, WNT16, WNT3A, WNT4, WNT5A, WNT5B, WNT8A
